Gene lists read by software from the paper's tables and supplementary files (Rummagene). Names were converted to human gene symbols, whatever the organism studied; row order is not kept.

Genes (16): ACADS ACADVL ACSL3 ACSL4 CPT1A CPT1B CPT2 FABP4 FABP5 GAPDH GOT2 HADH HADHA HADHB SLC25A20 SLC27A6
Column: 1198607.f1.docx-0-Target_Genes
Caption: Supplementary Materials Figure S1: the mRNA level of fatty acid metabolism enzymes was altered in senescent endothelial cells. Figure S2: CPT1A was the principle CPT1 subtype expressed in the endothelial cells. Figure S3: endothelial senescence was obvious in the aortas of SHRs, indicating that SHR can be used as an in vivo model of endothelial senescence. Figure S4: screening of CPT1A siRNA sequences by Western blot. Figure S5: CPT1 inhibitor ETO facilitated endothelial senescence in a dose- and time-dependent manner. Figure S6: CPT1A expression was remarkably upregulated after transfection with the Flag-labeled CPT1A plasmid. Figure S7: propionate ameliorated H2O2-induced endothelial cell senescence. Figure S8: exogenous supplementation of propionate improved endothelial cell senescence induced by CPT1A depletion or inhibition. Table S1: specific primer sequences for RT-PCR  Click here for additional data file

Paper: PMC9385365
